Paper: PMC9716354
Source: Rummagene, which extracts columns of genes from supplementary tables. Genes are given as human symbols even where the study used another organism, and not in the table's order.

Column: Table_4.csv--genes
Caption: and 338 mRNAs, we found 558 lncRNAs and 331 mRNAs to be co-expressed ( **Supplementary Table S4**)  Pearson correlation analysis of DE lncRNAs and mRNAs  Click here for additional data file
Genes (269): ACSL1, ACTR3, ADAMTS4, ADAR, ADGRG3, AGR2, AKT3, ALAS1, ANKRD13A, AQP9, ARHGAP25, ARHGDIB, ARPC2, ATP2B1, ATP6V1B2, BAZ1A, BPIFB1, BST2, BTG1, BTG2, C5AR1, CAP1, CAPZA1, CASP4, CCNL1, CD53, CHST15, CIMIP1, CKLF, CMTM6, CNOT1, COP1, COPB1, COXFA4L3, CPD, CR1, CSF3R, CTSS, CXCL1, CXCL10, CXCR1, CXCR2, CYTH4, CYTIP, DDX17, DDX3X, DDX5, DENND5A, DNAJA1, DOCK5, DUSP1, EEF1B2, EEF1G, EHF, EIF4G2, ELOVL5, EML4, EPAS1, ERBIN, FAM107B, FAM25A, FBXL5, FCGR2A, FCGR3A, FCGR3B, FFAR2, FOS, FPR1, FPR2, FTH1, FYB1, G0S2, GCHFR, GDI2, GLUL, GPCPD1, GSTA1, GSTA2, H1-2, H3-3A, H3-3B, H4C4, HCAR2, HCAR3, HCK, HCLS1, HLA-A, HLA-DRA, HLA-DRB5, HLA-E, ICAM3, IGSF6, IL1B, IQGAP1, IVNS1ABP, JAML, KIAA1328, KIF5B, KLF6, KRT5, LAPTM5, LBR, LCLAT1, LCP1, LCP2, LDHB, LITAF, LTA4H, LYN, MAP3K1, MARCHF7, MCL1, MGAM, MMP10, MNDA, MORC3, MSMB, MSN, MXD1, MYO1F, NAMPT, NCF2, NCOA4, NEGR1, NFKBIA, NFKBIZ, NIBAN1, NMNAT3, OGA, OGT, OR10H1, OR2M3, OR5AS1, OSM, PABPC1, PCDHA4, PDE4B, PELI1, PFDN5, PFKFB3, PICALM, PIGN, PIGR, PLAU, PNRC1, PPP4R1, PRDX5, PREX1, PROK2, PSMB9, PTGS2, PTPN6, PTPRC, PUM2, PYGL, QARS1, RACK1, RANBP2, RASSF2, RASSF5, RBL2, RESF1, RGS2, RIPOR2, RNF149, RPAP2, RPL10, RPL10A, RPL11, RPL13, RPL13A, RPL19, RPL23, RPL23A, RPL24, RPL26, RPL3, RPL30, RPL34, RPL35A, RPL37A, RPL39, RPL4, RPL41, RPL6, RPL9, RPLP0, RPLP1, RPLP2, RPS11, RPS12, RPS13, RPS15A, RPS17, RPS18, RPS21, RPS23, RPS25, RPS27, RPS27A, RPS3, RPS3A, RPS4X, RPS6, RPS6KA1, RPS7, RPS8, S100A8, S100A9, SAMD12, SAMD9, SAMSN1, SARAF, SASH3, SCART1, SDCBP, SERPINA1, SETX, SF3B1, SH3BGRL, SIAE, SLA, SLC15A4, SLC2A3, SLC38A2, SLC6A14, SLPI, SMAP2, SOCS3, SORL1, SPINK9, SRGN, STAT3, TANK, TBC1D8B, TLN1, TLR1, TLR2, TMBIM6, TMEM123, TMEM212, TMEM71, TMPRSS11B, TMSB4X, TNFRSF10C, TNFRSF1B, TNKS2, TPR, TPT1, TRIP12, TUBA1A, TXNIP, UBR2, UBR5, UGCG, VASP, VMP1, VNN2, VPS13C, WASHC4, WDFY3, WDR83OS, WIPF1, XPO6, XRCC5, YIPF1, ZFP36, ZFP36L1, ZFP36L2

Column: Table_8.xlsx-Sheet1-Unnamed_1
Caption: the TADs of the interacting lncRNAs (n=34) and identified 163 protein coding genes ( **Supplementary Table S8**)  LncRNAs and corresponding TAD genes  Click here for additional data file
Genes (21): AANAT, ADGRV1, C8orf44-SGK3, CBR3, CCDC200, CLASP1, ERCC6, FAM194C, FOCAD, GPHRA, HLA-E, IDS, NT5E, OR10H3, OSBP2, PHACTR4, PHF20, POU5F1B, PREX1, SLCO3A1, SPINDOC

Column: Table_8.xlsx-Sheet1-Unnamed_2
Caption: the TADs of the interacting lncRNAs (n=34) and identified 163 protein coding genes ( **Supplementary Table S8**)  LncRNAs and corresponding TAD genes  Click here for additional data file
Genes (20): ARFGEF2, ARL4D, ARRDC3, CHAT, DOP1B, FGD5, GNL1, INPP5J, MARK2, MLLT3, OR10H5, PDZK1, PLGLB2, RCC1, RHBDF2, SCAND1, SGK3, ST8SIA2, SYNCRIP, TFCP2L1

Column: Table_8.xlsx-Sheet1-Unnamed_3
Caption: the TADs of the interacting lncRNAs (n=34) and identified 163 protein coding genes ( **Supplementary Table S8**)  LncRNAs and corresponding TAD genes  Click here for additional data file
Genes (18): CD160, CNBD2, CSE1L, CYGB, FAM174B, HACD4, HSFX3, MCMDC2, MORC3, OR10H1, PLA2G3, PRR3, RCOR2, RGPD2, SH3BP5, SLC18A3, SNX14, TRNAU1AP

Column: Table_8.xlsx-Sheet1-Unnamed_4
Caption: the TADs of the interacting lncRNAs (n=34) and identified 163 protein coding genes ( **Supplementary Table S8**)  LncRNAs and corresponding TAD genes  Click here for additional data file
Genes (16): ABCF1, C10orf53, CHAF1B, COPS5, CYP4F2, EOLA1, EPB41L1, IFNW1, KRCC1, MORC2, NAA40, NR2C2, PRCD, RNF115, STAU1, TAF12

Column: Table_8.xlsx-Sheet1-Unnamed_5
Caption: the TADs of the interacting lncRNAs (n=34) and identified 163 protein coding genes ( **Supplementary Table S8**)  LncRNAs and corresponding TAD genes  Click here for additional data file
Genes (13): CLDN14, COX8A, CSPP1, CYP4F11, DDX27, IFNB1, LOC122455342, MRPS25, OGDHL, POLR3C, PPP1R10, RAB42, TUG1

Column: Table_8.xlsx-Sheet1-Unnamed_6
Caption: the TADs of the interacting lncRNAs (n=34) and identified 163 protein coding genes ( **Supplementary Table S8**)  LncRNAs and corresponding TAD genes  Click here for additional data file
Genes (13): CAPN7, GMEB1, IFNA21, MRPS18B, NUDT17, OR10H4, OTUB1, PARG, SIM2, SMTN, ST6GALNAC2, TCF24, ZNFX1

Column: Table_8.xlsx-Sheet1-Unnamed_7
Caption: the TADs of the interacting lncRNAs (n=34) and identified 163 protein coding genes ( **Supplementary Table S8**)  LncRNAs and corresponding TAD genes  Click here for additional data file
Genes (13): ATAT1, HLCS, IFNA4, KCNB1, MACROD1, PIAS3, PPP1R42, RBSN, RNF185, ST6GALNAC1, TIMM23B, TPM4, YTHDF2

Column: Table_8.xlsx-Sheet1-Unnamed_8
Caption: the TADs of the interacting lncRNAs (n=34) and identified 163 protein coding genes ( **Supplementary Table S8**)  LncRNAs and corresponding TAD genes  Click here for additional data file
Genes (8): ANKRD35, C6orf136, CPA6, FLRT1, IFNA16, OPRD1, SELENOM, SRSF2

Column: Table_8.xlsx-Sheet1-Unnamed_9
Caption: the TADs of the interacting lncRNAs (n=34) and identified 163 protein coding genes ( **Supplementary Table S8**)  LncRNAs and corresponding TAD genes  Click here for additional data file
Genes (8): AGAP6, ARFGEF1, DHX16, IFNA17, ITGA10, METTL23, PIK3IP1, STIP1

Column: Table_8.xlsx-Sheet1-Unnamed_10
Caption: the TADs of the interacting lncRNAs (n=34) and identified 163 protein coding genes ( **Supplementary Table S8**)  LncRNAs and corresponding TAD genes  Click here for additional data file
Genes (7): ASAH2, FERMT3, IFNA7, LIMK2, MXRA7, PEX11B, PPP1R18

Column: Table_8.xlsx-Sheet1-Unnamed_11
Caption: the TADs of the interacting lncRNAs (n=34) and identified 163 protein coding genes ( **Supplementary Table S8**)  LncRNAs and corresponding TAD genes  Click here for additional data file
Genes (5): IFNA10, JMJD6, NRM, SGMS1, TRPT1

Column: Table_9.xlsx-Sheet1-Unnamed_1
Caption: cytotoxicity, Antigen processing and presentation, mTOR signaling to be suppressed ( Figure 4C , **Supplementary Table S9**)  LncRNA-TAD gene interaction at promoter region  Click here for additional data file
Genes (19): AGAP6, CLASP1, DNAJC4, EPB41L1, ERCC6, FLRT1, MACROD1, METTL23, OGDHL, OTUB1, PIK3IP1, PPP1R14B, RNF185, SELENOM, ST6GALNAC1, ST6GALNAC2, STIP1, TFCP2L1, TRPT1
